Gene lists read by software from the paper's tables and supplementary files (Rummagene). Names were converted to human gene symbols, whatever the organism studied; row order is not kept.

Genes (42): AR, ESR1, ESR2, ESRRA, ESRRB, ESRRG, HNF4A, HNF4G, NR0B1, NR0B2, NR1D1, NR1D2, NR1H2, NR1H3, NR1H4, NR1I2, NR2C1, NR2C2, NR2E1, NR2E3, NR2F1, NR2F2, NR3C1, NR4A1, NR4A2, NR5A1, NR5A2, NR6A1, PPARA, PPARD, PPARG, RARA, RARB, RARG, RORA, RORB, RORC, RXRA, RXRB, RXRG, THRA, VDR
Column: molecules-30-03099.nxml-Table_1-Gene

Paper: PMC12348448
